Paper: PMC10121712 (part 11 of 38)
Source: Rummagene, which extracts columns of genes from supplementary tables. Genes are given as human symbols even where the study used another organism, and not in the table's order.

Column: 41467_2023_37437_MOESM11_ESM.xlsx-Microglia_2_4-Unnamed_0
Caption: compared to all other cell states in the same cell type (Supplementary Datasets 7, **8**)  Supplementary Dataset 8
Genes (2231): A2M ABCB1 ABCB4 ABCB9 ABCC10 ABCC2 ABCC4 ABCG2 ABHD11 ABHD12 ABHD13 ABHD15 ABHD3 ABHD8 ABI1 ABI2 ABRAXAS1 ACBD6 ACER2 ACIN1 ACP3 ACSL1 ACSL4 ACSM3 ACSM5 ACSS1 ACTN1 ACTR3C ACVR2A ADA2 ADAM28 ADAM32 ADAMTS15 ADAMTS19 ADAMTSL4 ADAP2 ADCK1 ADCY7 ADGRB3 ADGRF3 ADGRG1 ADH5 ADHFE1 ADISSP ADNP2 ADPRS AEN AFF1 AFG3L2 AGAP3 AGL AGMAT AGO4 AGPAT4 AHCTF1 AHCYL1 AHCYL2 AHSA1 AIDA AIF1 AIG1 AK6 AKAP17A AKAP7 AKNA AKT3 ALAS1 ALDH1A1 ALDH1L2 ALG1 ALOX15B ALOX5 ALPK1 AMN1 ANAPC16 ANGEL2 ANKAR ANKDD1B ANKMY2 ANKRD12 ANKRD13A ANKRD13C ANKRD17 ANKRD22 ANKRD42 ANKRD44 ANKRD6 ANKUB1 ANO10 ANO3 ANOS1 ANTXR1 ANTXR2 ANXA1 ANXA4 AOAH AP1B1 AP4B1 AP4E1 AP5M1 APBA1 APBB1 APC APEX1 APH1B APLF APMAP APOL3 APP APPL1 APPL2 AR ARAP1 ARAP2 ARAP3 ARFGAP3 ARHGAP10 ARHGAP12 ARHGAP21 ARHGAP22 ARHGAP24 ARHGAP25 ARHGAP26 ARHGAP27 ARHGAP30 ARHGAP31 ARHGAP32 ARHGAP35 ARHGAP4 ARHGAP5 ARHGAP6 ARHGEF10L ARHGEF12 ARHGEF3 ARHGEF37 ARHGEF6 ARID1A ARID1B ARID3B ARL11 ARL14EP ARL5B ARL5C ARL6IP6 ARL8B ARL9 ARMCX4 ARMH3 ARPC1B ARPP21 ARRDC5 ARSB ARSD ARSG ASAP1 ASB13 ASB14 ASH2L ASIC2 ASNSD1 ATAD5 ATF2 ATF3 ATF6 ATG5 ATG7 ATP11C ATP1B1 ATP2A3 ATP2B1 ATP2B2 ATP2C1 ATP5F1B ATP5F1E ATP5PB ATP6AP2 ATP6V0A1 ATP6V1C1 ATP6V1G1 ATP8B4 ATP9B ATPSCKMT AUTS2 AXL AZI2 AZIN1 B3GALT4 B3GLCT B3GNT5 BACE2 BACH1 BAG2 BAG3 BANF1 BANK1 BANP BAZ2A BAZ2B BBS7 BCAR3 BCAS1 BCAS2 BCAT2 BCKDK BCORL1 BDH1 BEAN1 BEX1 BICRAL BID BIN3 BLTP1 BLTP3B BMI1 BMP2K BMPR1A BMS1 BNIPL BOD1 BPHL BRAF BRAT1 BRCA2 BRD3 BROX BRWD3 BST2 BTBD1 BTBD10 BTBD6 BTBD8 BTG2 BTK BTN3A1 BUD13 C12orf42 C16orf86 C17orf67 C19orf81 C1RL C1S C2 C2CD5 C2orf68 C2orf69 C3orf70 C5AR2 C8orf88 C9orf153 C9orf40 CA2 CABP4 CACYBP CALCOCO2 CALR CAMK1D CAMK2A CAMKK2 CAMKMT CAPN1 CAPZA1 CAPZB CARD11 CARD16 CARD19 CARF CARMIL1 CARS2 CASP1 CASP4 CASP5 CASP7 CBFB CBLN2 CBR3 CBX7 CC2D2B CCDC117 CCDC12 CCDC136 CCDC146 CCDC18 CCDC194 CCDC30 CCDC59 CCDC62 CCDC81 CCDC88A CCDC91 CCDC93 CCDC9B CCK CCM2 CCND2 CCNI CCNP CCNY CCSAP CCSER2 CCT2 CCT3 CCT4 CCT5 CCT6A CCT8 CD180 CD2AP CD2BP2 CD300A CD4 CD44 CD63 CD74 CD83 CD84 CD86 CD99L2 CDC14A CDC25B CDC42SE1 CDC42SE2 CDCA8 CDH23 CDHR1 CDK17 CDK18 CDK2AP1 CDK2AP2 CDKL3 CDKN1A CDKN2C CDYL CEACAM1 CEACAM21 CEBPD CEL CENPQ CEP135 CEP290 CEP63 CEP68 CEP72 CEP85L CERCAM CERK CERS6 CFAP100 CFAP161 CFAP70 CFAP74 CFAP97 CFLAR CGAS CGGBP1 CHD3 CHD7 CHGA CHIC1 CHKA CHLSN CHORDC1 CHRNA5 CHST1 CHST11 CHST12 CHST15 CIITA CIRBP CISD3 CKAP5 CKS1B CKS2 CLASP1 CLDN12 CLDN15 CLEC19A CLEC7A CLEC9A CLIC2 CLIC4 CLIP2 CLK1 CLMN CLOCK CLSTN1 CLTC CLVS1 CLYBL CMC1 CMC2 CMKLR1 CMYA5 CNN2 CNN3 CNOT2 CNOT6L COA1 COBLL1 COG5 COL25A1 COL27A1 COL4A4 COL5A1 COL9A2 COMMD6 COPA COQ2 CORIN CORO1C COX18 CPA6 CPAMD8 CPED1 CPNE1 CPNE4 CPNE8 CPOX CPQ CREB3L2 CREBL2 CREG2 CRELD1 CRLF1 CRLF3 CROCC CRTC3 CRYL1 CRYZ CSF1R CSF2RA CSF3R CSGALNACT1 CSRP1 CSTF3 CTAGE1 CTR9 CTSH CTSO CTSZ CTTNBP2NL CUEDC1 CUTA CWC27 CWF19L2 CX3CR1 CYB5R1 CYBRD1 CYFIP1 CYP1B1 CYP39A1 CYRIB CYTL1 D2HGDH DAB1 DAP DAPK1 DAZAP1 DCAF12 DCAF4L1 DCAF5 DCAF6 DCDC1 DCLK1 DCLRE1B DCP1B DCP2 DCTN4 DCUN1D1 DDB2 DDHD2 DDI2 DDIT3 DDIT4 DDX24 DDX59 DEDD DEDD2 DENND11 DENND1A DENND2A DENND2B DENND3 DENND4A DENND5A DENND6A DEPTOR DERA DEXI DFFA DGKD DGKE DGKH DGKZ DGLUCY DHTKD1 DHX30 DHX34 DICER1 DIPK1A DIPK2A DISC1 DKK3 DLG2 DMAC2L DNAJA1 DNAJA4 DNAJB1 DNAJB2 DNAJB6 DNAJC13 DNAJC16 DNAJC18 DNAJC2 DNAJC27 DNAJC3 DNAJC7 DNAJC9 DNTTIP2 DOCK1 DOCK10 DOCK2 DOCK3 DOCK4 DOP1B DPEP2 DPH6 DPM1 DPY19L3 DPYSL2 DRC2 DRC4 DSC2 DST DTD1 DTNB DTX4 DUS2 DUSP1 DUSP10 DUSP2 DUT DYM DYNC1LI1 DYRK1A DZIP1L E2F4 EAF2 EBPL ECT2 EDA2R EDEM1 EDEM3 EEA1 EEF1D EEF2K EFCAB13 EFCAB7 EGR1 EHBP1L1 EHHADH EHMT2 EI24 EID1 EIF1AD EIF1AY EIF2AK2 EIF2S2 EIF4G2 EIF5 ELAVL4 ELK1 ELK3 ELL2 ELMO1 ELMO3 ELOVL5 ELOVL6 ELP4 ELP6 EMID1 EML1 ENDOV ENGASE ENOX2 ENPP3 ENTPD1 ENTPD4 EPB41 EPB41L2 EPB41L5 EPC1 EPM2A EPN2 EPRS1 EPS15 ERC1 ERC2 ERCC1 ERICH1 ERMAP ERMARD ETFA ETNK1 ETS2 ETV5 ETV6 EVA1C EWSR1 EXD3 EXOC3 EXOC5 EXOC6 EXOSC6 EXT1 EXTL2 EYA2 EYA3 FAAP20 FADS1 FADS2 FAM107B FAM114A1 FAM117B FAM133B FAM151B FAM168A FAM174A FAM177B FAM193B FAM199X FAM20C FAM216A FAM227A FAM228B FAM47E FAM47E-STBD1 FAM76A FAM78A FANCL FANK1 FARP2 FBXL14 FBXL18 FBXL4 FBXO11 FBXO2 FBXW11 FCGR2A FCHO1 FCHSD2 FDFT1 FDX1 FERMT3 FERRY3 FEZ2 FFAR4 FGD2 FGF12 FGF20 FGFR1 FGL2 FILIP1L FKBP4 FKBP5 FKTN FLNA FLOT2 FLT1 FLYWCH1 FMNL2 FMO5 FNBP1L FNBP4 FNDC3B FOXN3 FOXO3 FRMD3 FRMD4A FRMD4B FTCD FTCDNL1 FTL FUBP1 FUCA2 FUNDC1 FUS FUT8 FXR1 FYB1 G0S2 G3BP1 GAB2 GAB3 GABRA1 GADD45B GAGE10 GALNT1 GALNT2 GALNT6 GAMT GARNL3 GATAD1 GATAD2B GATM GCFC2 GCNA GCNT2 GDPD1 GEM GFM2 GGNBP2 GIMAP2 GIMAP4 GIMAP7 GIPC2 GIT2 GKAP1 GLCE GLIPR1 GLIS1 GLIS3 GLRB GLRX2 GLS GLUL GM2A GMFG GNA15 GNAI1 GNAI3 GNAQ GNAS GNG2 GNG5 GNPTAB GOT1 GPANK1 GPBP1 GPCPD1 GPD2 GPHRA GPHRB GPM6A GPN1 GPR132 GPR137 GPR160 GPR183 GPR35 GPR82 GPRASP1 GPRASP3 GPRC5C GPS1 GPT2 GRAPL GRB10 GRB2 GRID2 GRID2IP GRIK2 GRK2 GRK6 GSAP GSTA4 GSTK1 GSTM3 GSTM4 GSTO2 GTF2A1 GTF2H2 GTF2IRD2 GTF3C2 GTF3C3 GUK1 GYS1 GYS2 H1-0 H1-4 H2AC6 H2BC18 H2BC21 H2BC5 HAMP HAVCR2 HBS1L HCLS1 HDGF HDHD3 HDX HEATR5B HEBP2 HECTD1 HERC1 HERC4 HESX1 HGSNAT HIBCH HIKESHI HIPK2 HIVEP3 HK1 HK2 HLA-DMB HLA-DOA HLA-DPB1 HLA-DQA1 HLA-DQB1 HMGB1 HMGN2 HMGN3 HMOX1 HMOX2 HNRNPA1L3 HNRNPA2B1 HNRNPA3 HNRNPF HNRNPK HNRNPU HOMER3 HPCAL1 HPGDS HPRT1 HPS1 HPS3 HPSE HRH1 HRH2 HS2ST1 HS3ST1 HS3ST4 HS6ST1 HSBP1 HSD17B4 HSD17B7 HSP90AA1 HSP90AB1 HSPA1A HSPA1B HSPA1L HSPA4 HSPA4L HSPA5 HSPA6 HSPA8 HSPA9 HSPB1 HSPBAP1 HSPD1 HSPE1 HSPE1-MOB4 HSPH1 HTATIP2 HTR2A HTRA1 HUNK HYAL2 IARS1 IBTK ICA1 ICA1L ICAM1 ID2 ID3 IDH1 IDH2 IER5 IFFO1 IFIT5 IFNGR1 IFNGR2 IFT122 IGF1 IGF1R IGSF10 IGSF21 IGSF6 IGSF8 IKZF2 IL10RA IL12RB1 IL12RB2 IL13RA1 IL18 IL18BP IL4R ILKAP ILRUN IMMP1L IMPA2 INF2 INO80D INPP5A INPP5D INPP5F INSYN2B INTS10 INTS11 INTS13 IPO13 IQSEC2 IRAG2 IRAK4 IREB2 IRF2 IRF2BP2 IRS2 ITCH ITGA9 ITGAL ITGB1 ITGB1BP1 ITGB3BP ITGB5 ITM2B ITPK1 ITPKB ITPR1 ITSN2 IVD JADE1 JAK2 JMJD6 JTB JUN JUND KANSL1L KANSL3 KAT2A KAT6B KATNA1 KATNAL2 KATNIP KBTBD12 KBTBD2 KCND1 KCNE1 KCNIP1 KCNJ14 KCNK13 KCNK6 KCNMB1 KCNQ1 KCNQ3 KDM1A KDM1B KDM2B KDM3B KDM4C KDM5A KDM7A KHDRBS1 KHDRBS3 KIAA0040 KIAA0232 KIAA0319L KIAA1328 KIAA1614 KIF13A KIF13B KIF1C KIF21B KIF26B KIF2A KIF3C KLF13 KLF3 KLF6 KLF9 KLHDC1 KLHL2 KLHL25 KLHL28 KLHL5 KLHL6 KLHL7 KMT5B KREMEN1 KTN1 L3MBTL1 L3MBTL4 LAMA5 LAMTOR1 LAMTOR5 LANCL1 LAP3 LARP1B LARP4 LARP4B LASP1 LAT2 LCORL LCP1 LDAF1 LDLR LDLRAD4 LEKR1 LETMD1 LGALS1 LGALS3 LHFPL2 LIMCH1 LIMD1 LINC02210-CRHR1 LIPC LIPE LMAN2L LMBR1L LMBRD1 LMO3 LONP1 LONRF3 LOXL3 LPAR5 LPAR6 LPCAT3 LPL LPXN LRBA LRIF1 LRIG1 LRMDA LRPPRC LRRC28 LRRC4 LRRC4B LRRC4C LRRC61 LRRK1 LRRTM4 LRTM3 LSM14A LST1 LTBR LTC4S LYN LYPLA1 LYRM4 M1AP MACO1 MACROD2 MACROH2A1 MAFG MAGEF1 MAGI3 MAIP1 MAK MALRD1 MAMDC2 MAMDC4 MAML2 MAML3 MAN1B1 MAP2K1 MAP2K5 MAP2K6 MAP3K14 MAP3K21 MAP3K3 MAP3K7CL MAP3K8 MAP3K9 MAP4K3 MAP4K4 MAP7 MAPK14 MAPK1IP1L MAPK8 MAPK9 MAPT MARCHF3 MARCHF6 MARCHF7 MARK2 MARK3 MAST2 MAT2A MATR3 MAX MAZ MBD5 MBNL2 MBOAT2 MBOAT7 MBTPS1 MCCC1 MCF2 MCM5 MCM9 MCTP1 MCU MDM2 MECP2 MED11 MED12L MED14 MEF2A MERTK METRNL METTL21A METTL27 MFAP3L MFSD1 MFSD8 MGAT4A MGME1 MGST3 MIB1 MICB MICU1 MICU2 MICU3 MIF4GD MIIP MILR1 MINK1 MINPP1 MITD1 MKNK2 MLH1 MLKL MLX MLXIP MLXIPL MLYCD MMAB MMADHC MMD MMP28 MMRN1 MNDA MOB4 MOCS2 MOG MORC1 MORC3 MORC4 MORF4L2 MORN1 MOXD1 MPHOSPH8 MPHOSPH9 MPND MPPE1 MPRIP MPZL1 MRAS MROH6 MRPL1 MRPL18 MRPL57 MRPS18B MRPS5 MRPS6 MRTFB MS4A14 MS4A6A MSH3 MSL1 MSN MT-CO1 MT-ND6 MTCH1 MTCL2 MTFR1L MTHFD1L MTHFD2L MTMR1 MTMR2 MTMR8 MTPN MTR MTSS1 MTURN MTUS1 MVB12B MXD1 MXI1 MXRA7 MYADM MYBPC1 MYEF2 MYH10 MYH14 MYH9 MYLK3 MYO15B MYO16 MYO18A MYO1E MYO1F MYOF N4BP1 N4BP2L2 NAA16 NAA38 NAA40 NAA50 NAALADL2 NAGLU NAIP NANP NCF2 NCKAP1L NCKAP5L NCOA2 NCOA3 NCOA4 NCSTN NDE1 NDRG3 NDUFAF6 NECAP2 NEDD4 NEDD4L NEFL NEFM NEK3 NEK7 NEXMIF NFAT5 NFATC3 NFE2L2 NFKB1 NFKB2 NFKBIZ NHLH1 NHLRC3 NHSL1 NIPAL3 NIPBL NIPSNAP2 NKD1 NKRF NKTR NLK NLN NLRP3 NOL3 NOL9 NOP56 NOP58 NOS1AP NOTCH1 NOXA1 NPAS2 NPC1 NPHP4 NPL NPW NPY1R NR3C1 NR3C2 NRBP2 NRIP1 NRN1 NRP1 NSL1 NSMCE1 NSMCE2 NSRP1 NSUN5 NSUN7 NT5DC1 NT5M NUAK2 NUCB1 NUCLEOLIN NUDC NUDT16L1 NUDT17 NUDT3 NUDT4 NUDT9 NUFIP2 NUMA1 NUMB NUP210 NUP43 NUP62CL NUPR1 NXF1 OAS1 OAZ2 OFD1 OGT OLFML2B OLR1 OOEP OPA1 OPCML ORAI2 ORMDL1 OSBPL3 OSBPL6 OSTC OSTF1 OTUD1 OTULIN OTULINL OVOL2 OXCT1 OXR1 P2RX1 P2RX4 P2RY13 P3H2 P4HA1 P4HA2 P4HB P4HTM PACS1 PACSIN2 PADI2 PAK1 PALD1 PAN3 PANX1 PAOX PAPOLA PAPOLG PAQR3 PAQR7 PARD3 PARM1 PARN PARP8 PARVG PATZ1 PCBD1 PCBD2 PCBP1 PCBP3 PCDH17 PCED1B PCNX2 PCSK2 PCYOX1L PCYT2 PDCL PDE1A PDE4B PDE4D PDE4DIP PDE5A PDE9A PDGFB PDIA4 PDIA6 PDIK1L PDLIM5 PDS5A PDS5B PDXDC1 PEA15 PECR PELI1 PELI2 PFDN1 PFKFB2 PFKFB3 PFN1 PGAP1 PGCKA1 PGF PGK1 PGM5 PGP PGPEP1 PGS1 PHACTR2 PHC2 PHF11 PHF2 PHF8 PHKA2 PHKB PHLPP2 PHTF1 PHTF2 PHYHIPL PHYKPL PI4KA PIAS1 PIAS4 PICALM PIGL PIGT PIGX PIGZ PIK3CA PIK3CD PIK3R1 PINK1 PIP4K2A PIP5K1B PITPNB PKD2 PKD2L2 PKDCC PKN2 PKNOX1 PLA2G4A PLAG1 PLAT PLAUR PLCB2 PLCD1 PLCL1 PLCL2 PLD6 PLEK PLEKHA5 PLEKHA6 PLEKHA8 PLEKHB2 PLEKHF2 PLEKHG1 PLEKHG4B PLEKHH2 PLEKHM3 PLEKHO1 PLGLB1 PLIN2 PLLP PLOD1 PLOD3 PLS1 PLXNA2 PM20D2 PMP22 PMPCB PMVK PNLDC1 PNPLA6 PNRC1 POLB POLM POLR1G PPA2 PPARA PPARG PPARGC1B PPID PPIL3 PPIL4 PPM1K PPME1 PPP1CC PPP1R15A PPP1R18 PPP1R2 PPP1R21 PPP1R35 PPP1R3C PPP2CB PPP2R5C PPP3CB PPP6R2 PPP6R3 PRAM1 PRDM11 PRDX1 PRDX5 PRDX6 PREX1 PRIM2 PRKAB1 PRKACB PRKAR1B PRKCD PRKCE PRKCH PRKCQ PRKCSH PRKD1 PRKD2 PRKD3 PRKN PRLR PRMT3 PRMT9 PRNP PROCR PROX1 PROX2 PRPF40A PRR13 PRR14 PRR5 PRRC2B PRTFDC1 PRXL2C PSAT1 PSIP1 PSMA1 PSMB4 PSMB9 PSMC3IP PSMD11 PSMD5 PSMG1 PSMG4 PSRC1 PTCHD4 PTEN PTGER4 PTGES3 PTGFRN PTGS1 PTOV1 PTPN14 PTPN18 PTPRA PTPRB PTPRC PTPRM PTPRO PTTG1IP PUDP PUS3 PXDC1 QPRT QRICH2 R3HDM2 RAB11A RAB18 RAB26 RAB27A RAB39A RAB3GAP1 RAB3IP RAC1 RAC2 RAD23A RADIL RALGPS2 RANBP2 RANBP3 RANGAP1 RAP1A RAP1GAP2 RAP1GDS1 RAP2A RAPGEF2 RASGEF1C RASGRP4 RASL10A RASSF2 RASSF8 RBAK-RBAKDN RBFOX2 RBL2 RBM4 RBM45 RBM4B RBMS2 RBPJ RCAN3 RCBTB2 RCN2 RCOR3 RCSD1 RDX RECK RECQL4 REDIC1 RELA RELL1 REPS1 RESF1 RETSAT REX1BD RFX2 RGL3 RGS1 RGS10 RGS12 RGS18 RGS19 RGS2 RHBDD1 RHBDF2 RHOBTB1 RIC8A RIN2 RIN3 RIPK2 RMC1 RNASE6 RNASET2 RNF111 RNF125 RNF13 RNF139 RNF150 RNF166 RNF169 RNF175 RNF180 RNF19B RNF214 RNF216 RNF34 RNLS ROR1 ROR2 RPGRIP1 RPL21 RPL27A RPL28 RPL35 RPL36 RPL36A-HNRNPH2 RPL5 RPS16 RPS27L RPS28 RPS6KA1 RPS6KA2 RPS6KA5 RPS6KL1 RRAGB RRAGD RRBP1 RREB1 RRM2B RSBN1L RSL24D1 RSRC2 RSRP1 RTN4 RTN4RL1 RUBCNL RUNDC3B RUNX1 RUNX2 RUNX3 RUVBL2 RYBP S100A10 S100A11 S100A4 S100PBP SAE1 SAMD4A SAMHD1 SAMTOR SAP130 SARAF SASH1 SBNO2 SCAF11 SCAI SCAMP1 SCARB1 SCARB2 SCMH1 SCN2A SCPEP1 SCRN1 SDCBP SDHAF4 SDK1 SEC14L1 SEC22A SEC22C SEC23IP SEC31B SECISBP2 SEH1L SELENON SELENOW SELPLG SEM1 SEMA4C SEMA6D SENP1 SEPTIN10 SEPTIN6 SERF2 SERGEF SERHL2 SERP1 SERPINB8 SERPINB9 SERPINF1 SERPINF2 SERPINH1 SERTAD2 SESN1 SESN3 SESTD1 SETD5 SFPQ SFT2D2 SFXN2 SFXN3 SGK3 SGMS1 SH2D3C SH3BGRL3 SH3RF3 SH3TC1 SHC3 SHLD1 SHMT2 SHQ1 SIAE SIDT2 SIGLEC10 SIGLEC8 SIL1 SIN3A SINHCAF SIPA1L1 SIRPA SIRPB2 SIRT1 SIRT6 SKA2 SKIC8 SLA SLBP SLC10A7 SLC12A4 SLC12A5 SLC12A7 SLC12A8 SLC12A9 SLC16A4 SLC17A9 SLC18B1 SLC24A1 SLC24A4 SLC25A12 SLC25A27 SLC25A36 SLC25A39 SLC25A45 SLC25A53 SLC26A5 SLC2A5 SLC35B2 SLC35D4 SLC35G2 SLC37A1 SLC38A6 SLC39A10 SLC39A11 SLC39A14 SLC3A2 SLC40A1 SLC43A2 SLC46A3 SLC49A4 SLC4A10 SLC4A8 SLC51A SLC5A9 SLC66A3 SLC6A1 SLC6A11 SLC6A6 SLC7A1 SLC7A11 SLC7A5 SLC7A7 SLC7A8 SLC9A6 SLCO2B1 SLIRP SMAD1 SMAD2 SMAP2 SMC5 SMG7 SMG9 SMIM12 SMIM35 SMURF1 SMURF2 SMYD4 SNAP23 SNAP25 SNCA SNCG SND1 SNRNP35 SNRNP48 SNRPD1 SNRPF SNX1 SNX2 SNX20 SNX22 SNX29 SNX3 SNX31 SOD1 SOD2 SORBS1 SORBS2 SORBS3 SORL1 SORT1 SOS1 SP100 SP3 SP4 SPACDR SPARCL1 SPART SPATA6 SPATA7 SPATS2L SPDYE3 SPECC1 SPEF2 SPEN SPG7 SPINDOC SPNS1 SPNS2 SPOPL SPPL3 SPR SPRED1 SPRED2 SPRED3 SPTBN5 SPTLC2 SQOR SQSTM1 SRD5A3 SRFBP1 SRGAP1 SRGAP2 SRGAP2B SRGAP3 SRP19 SRPK2 SRSF11 SRSF7 SSB SSH1 SSH2 SSPN SSR1 SSR3 ST13 ST6GAL1 ST6GALNAC3 ST7 ST8SIA4 STAB1 STAMBP STAP2 STARD13 STARD5 STAT2 STAT5B STAT6 STING1 STIP1 STK24 STK32B STK38L STK40 STMN2 STN1 STPG1 STPG4 STS STXBP3 STXBP4 STXBP5L SUCLG2 SUGCT SUGT1 SULT1A3 SULT1C2 SUMF1 SUMF2 SUPT20H SUSD3 SUSD6 SUV39H2 SV2A SVBP SWT1 SYNDIG1 SYNE1 SYNPR SYT1 SYT16 TACC1 TADA2A TAFA2 TAMM41 TANC1 TANC2 TANK TAOK3 TARBP2 TARS1 TATDN1 TATDN3 TBC1D12 TBC1D16 TBC1D2 TBC1D22A TBC1D4 TBC1D9 TBL1X TBL1XR1 TBPL1 TBXAS1 TCAF1 TCEAL6 TCEAL9 TCERG1 TCF25 TCHP TCP1 TCP11L2 TCTN1 TDRD7 TECR TENT4B TENT5A TERF2IP TESC TET1 TEX14 TFCP2L1 TFDP2 TFEC TGFA TGFB1 THEMIS2 THNSL1 THOC6 THRB TIAM1 TIMP1 TK2 TLE3 TLK2 TLN2 TLR10 TLR2 TLR3 TM7SF3 TMCC1 TMED5 TMEM109 TMEM120A TMEM121B TMEM129 TMEM131 TMEM150B TMEM156 TMEM163 TMEM168 TMEM169 TMEM176B TMEM220 TMEM229B TMEM230 TMEM243 TMEM25 TMEM255B TMEM267 TMEM39B TMEM41B TMEM62 TMEM71 TMEM79 TMEM81 TMEM86A TMEM97 TMT1A TMTC2 TMTC4 TMX4 TNFRSF11A TNFRSF13C TNFSF10 TNFSF13B TNFSF14 TNPO3 TNRC6B TOB2 TOGARAM1 TOMM34 TOP6BL TOPORS TP53INP1 TPD52L2 TPI1 TPK1 TPM1 TPP1 TPP2 TPRG1 TPST2 TPT1 TPTEP2-CSNK1E TRA2A TRA2B TRAF2 TRAF3 TRAF5 TRAF6 TRAFD1 TRAK1 TRAM2 TRANK1 TRAPPC9 TRIB3 TRIM14 TRIM22 TRIM26 TRIM3 TRIM35 TRIM37 TRIM38 TRIM69 TRIO TRIT1 TRPC1 TRPC4AP TRPM4 TRPM7 TRPV4 TSC1 TSC2 TSEN15 TSHZ1 TSPAN15 TSPAN7 TSPO TSPYL4 TTC12 TTC17 TTC28 TTC7A TTC7B TTC8 TTLL1 TTYH1 TTYH2 TUBA1C TUBA4A TUBE1 TUBGCP2 TUBGCP3 TUBGCP5 TULP3 TVP23A TVP23B TWIST2 TXNDC15 TXNDC16 TYSND1 TYW3 UBA1 UBA52 UBAC2 UBB UBC UBE2B UBE2D1 UBE2D2 UBE2D3 UBE2E2 UBE2H UBE2Z UBE4A UBQLN1 UBR1 UBR2 UEVLD UFL1 ULK2 UNC5B UNC80 UPF3A UPK2 UQCR11 UROS USF3 USHBP1 USP20 USP21 USP22 USP24 USP42 USP45 USP46 USP47 USP49 USP51 USP53 USPL1 UTP23 VAMP1 VARS2 VASH1 VDAC1 VDAC3 VEZT VGLL4 VIM VIPR1 VOPP1 VPS16 VPS39 VPS50 VRK2 VSIR VSNL1 VSTM4 VTI1A WAC WARS1 WASF2 WASHC2A WASHC3 WBP2 WDFY2 WDFY3 WDR12 WDR26 WDR6 WHRN WIPF1 WIPF3 WIPI1 WNK1 WNT2B WNT5A WSB1 WTAP WWOX WWTR1 XPC XPNPEP3 XPO1 XPR1 XXYLT1 YARS1 YPEL1 YTHDC1 YTHDC2 YWHAE ZBTB1 ZBTB16 ZBTB2 ZBTB20 ZBTB40 ZC2HC1A ZC3H12A ZC3H13 ZC3HAV1 ZCCHC17 ZCCHC2 ZDBF2 ZDHHC19 ZDHHC24 ZEB1 ZEB2 ZFAND2A ZFAND5 ZFAT ZFP28 ZFP36L2 ZFPM1 ZHX3 ZMAT3 ZMYND15 ZNF106 ZNF124 ZNF136 ZNF213 ZNF24 ZNF254 ZNF26 ZNF273 ZNF281 ZNF300 ZNF302 ZNF33A ZNF33B ZNF346 ZNF367 ZNF43 ZNF436 ZNF484 ZNF490 ZNF491 ZNF559-ZNF177 ZNF565 ZNF586 ZNF587 ZNF592 ZNF608 ZNF609 ZNF618 ZNF638 ZNF641 ZNF652 ZNF706 ZNF710 ZNF711 ZNF721 ZNF76 ZNF800 ZNF804A ZNF821 ZNF83 ZNF846 ZNF883 ZNG1A ZNG1B ZNRF2 ZP3 ZRANB1 ZSWIM6 ZYG11B
